Paper: PMC10819727
Gene lists read by software from the paper's tables and supplementary files (Rummagene). Names were converted to human gene symbols, whatever the organism studied; row order is not kept.

Column: vetsci-11-00038.nxml-Table_A1-Clipper_Blade
Genes (9): H1-1, H1-10, H1-2, H1-3, H1-4, H1-5, H1-6, H1-7, H1-8
